Gene lists read by software from the paper's tables and supplementary files (Rummagene). Names were converted to human gene symbols, whatever the organism studied; row order is not kept.

Genes (1797): A2ML1, ABCC2, ABCC4, ABCC5, ABCD3, ABCG1, ABHD17A, ABL2, ABR, ACAD11, ACER1, ACKR3, ACOT8, ACP1, ACSF2, ACSF3, ACTB, ACTG1, ACTR1B, ACVR1B, ACYP2, ADAM19, ADAMTS12, ADAMTS17, ADAMTS9, ADAP2, ADARB1, ADARB2, ADAT1, ADCK5, ADCY2, ADCY3, ADCY5, ADCY9, ADD1, ADGRA1, ADGRB1, ADGRD1, ADGRE1, ADGRL1, ADGRV1, ADK, ADNP2, ADRA2B, ADRA2C, ADRB1, AFG3L2, AGBL2, AGFG1, AGMO, AGPAT3, AHI1, AHRR, AHSA1, AHSP, AIF1, AK3, AK5, AKAP13, AKAP9, AKNA, AKR1C1, AKR1C2, AKR1E2, ALDH1A3, ALDH5A1, ALPK1, AMACR, AMER3, AMN, ANGPTL6, ANK1, ANKMY1, ANKRD11, ANKRD29, ANKRD34B, ANKRD44, ANKRD55, ANKRD62, ANKRD9, ANKS1B, ANLN, ANO2, ANO7, ANP32B, ANPEP, ANXA1, ANXA5, AP1B1, AP2A2, AP2S1, AP3S1, APBA2, APC, APCDD1, APOL4, APP, APPL1, AQP12A, AQP12B, ARF1, ARFGEF1, ARFGEF2, ARHGAP12, ARHGAP15, ARHGAP22, ARHGAP23, ARHGAP28, ARHGAP39, ARHGAP42, ARHGEF10L, ARHGEF3, ARID1B, ARK2N, ARL13B, ARL6IP6, ARMC9, ARMH4, ARNT, ARPC1B, ARRDC1, ARRDC4, ARSB, ARSG, ASAP2, ASAP3, ASB1, ASB18, ASCL1, ASCL2, ASPHD1, ASPM, ASS1, ASTN2, ASXL1, ATF2, ATG10, ATG7, ATP11A, ATP13A4, ATP2A3, ATP4B, ATP6V0D2, ATP6V1C2, ATP6V1E1, ATP8A2, ATXN2, AXIN1, B3GAT1, BACE2, BACH1, BAIAP3, BANP, BARHL1, BARX1, BARX2, BATF, BAZ1B, BBIP1, BBS4, BCAS3, BCAT1, BCDIN3D, BCL11A, BCL11B, BCL2, BCL2L14, BDH1, BDNF, BECN2, BFAR, BHMT, BICC1, BIK, BIRC2, BIRC6, BIRC7, BKGD, BLTP3B, BMP2, BMP2K, BMP6, BMP8A, BORCS8-MEF2B, BPIFB3, BRCA1, BRD1, BRD4, BRD9, BRINP2, BRWD1, BSDC1, BTF3L4, C11orf65, C16orf96, C19orf25, C1QL1, C1orf122, C1orf141, C1orf56, C2CD4C, C8orf33, CACFD1, CACNA1B, CACNA1H, CACNA1I, CACNA2D3, CACNB3, CACNG7, CADM1, CADM2, CADM4, CADPS, CALN1, CALU, CAMK1D, CAMK2B, CAMK2G, CAMK2N1, CAMTA1, CAND1, CARD10, CARD11, CASZ1, CAT, CBLN1, CBX2, CCDC12, CCDC15, CCDC158, CCDC175, CCDC3, CCDC74B, CCDC8, CCDC88A, CCDC91, CCL21, CCNDBP1, CCNE1, CCNF, CCNK, CD14, CD226, CD47, CD69, CD93, CDC14B, CDC34, CDC42BPA, CDH22, CDH4, CDK12, CDK15, CDK6, CDKAL1, CDKN2AIP, CDX2, CEACAM21, CELF5, CENPC, CEP128, CEP152, CEP250, CEP85L, CERKL, CERS1, CERS3, CFAP100, CFAP46, CGN, CHD2, CHD4, CHD5, CHD8, CHEK2, CHFR, CHKA, CHLSN, CHMP7, CHRM4, CHST11, CHST15, CHST8, CHST9, CHSY1, CHTOP, CIB2, CIRBP, CITED4, CKAP2, CLASP1, CLDN10, CLDN11, CLDND1, CLEC16A, CLEC2L, CLEC4M, CLEC7A, CLIC4, CLIC5, CLIC6, CLIP1, CLMN, CLN8, CLNS1A, CLPP, CLPTM1, CLSPN, CLSTN3, CLUL1, CLVS1, CMIP, CMTR1, CNFN, CNPY2, CNTN1, CNTN6, COBL, COG6, COL11A1, COL11A2, COL18A1, COL20A1, COL23A1, COL28A1, COL2A1, COL4A1, COL4A4, COL5A1, COL6A1, COP1, COPRS, CPA6, CPEB4, CPLANE1, CPNE7, CPT2, CPXM1, CREBBP, CRHR2, CRLF1, CRLF3, CRY2, CSMD1, CSMD2, CSNK1D, CSNK1G2, CSRNP1, CSTA, CSTB, CSTPP1, CTBP2, CTDSP1, CTNNBL1, CTNND2, CTTNBP2, CTXN1, CUEDC1, CUL9, CUX1, CXCL1, CXCL12, CXCL5, CYB561, CYB5R4, CYFIP1, CYP19A1, CYP26B1, CYP4F12, CYP4F8, CYP4V2, CYS1, DAB2IP, DAGLB, DAPK1, DAZAP1, DCAF4, DCD, DCHS2, DDX27, DDX39B, DDX46, DDX60L, DECR2, DEDD, DEF6, DEFB107B, DEGS1, DEGS2, DENND1A, DENND4B, DENND5A, DENND5B, DEPP1, DERL2, DEUP1, DGKB, DGKH, DGKI, DHDDS, DHRS3, DHX36, DIDO1, DIP2B, DIP2C, DISC1, DLG1, DLGAP1, DLGAP2, DLGAP4, DLL3, DLL4, DLX2, DMRT2, DMRTA2, DNAAF5, DNAH14, DNAJB14, DNAJB5, DNAJC6, DNAL1, DNER, DNMT3L, DOCK1, DOCK3, DOCK7, DOK6, DPH1, DPP6, DPP8, DPY19L4, DPYSL5, DRC4, DRC9, DSN1, DSP, DSTYK, DTNB, DTNBP1, DTX1, DTX2, DUOX2, DUSP15, DUSP22, DUSP5, DUSP7, DYDC1, DYNC1LI2, DZIP1, DZIP3, E2F3, EBPL, ECHS1, ECPAS, ECRG4, EDF1, EEA1, EFCAB11, EFHD2, EFNA3, EFNA5, EFNB2, EGFR, EGLN3, EGR2, EHMT1, EID2, EIF3B, EIF3E, EIF4E, EIF4G3, EIPR1, ELAVL2, ELF2, ELFN1, ELK4, ELMO1, ELN, ELOC, ELOVL6, ELOVL7, EMC2, EMILIN2, EN1, EN2, ENDOD1, ENO3, ENTPD2, ENTPD7, ENTREP2, EP400, EPB41L3, EPN1, EPOP, EPSTI1, ERBB2, ERC1, ERCC2, ERCC8, ERICH1, ERP44, ERRFI1, ESPN, ESPNL, ESRRB, ESYT2, ETV2, EVX2, EXD1, EXOC3, EXOC6B, EXPH5, F10, F11R, F13A1, F2R, F2RL1, F7, FAM110B, FAM120B, FAM168A, FAM86B2, FANCA, FANCF, FANCI, FARP2, FARS2, FASN, FAT1, FBN1, FBXL16, FBXL4, FBXO25, FBXO31, FBXO38, FBXW10, FBXW4, FCHO1, FEZF1, FEZF2, FGD3, FGF6, FGFR3, FGFR4, FIS1, FKBP5, FKBP6, FKRP, FLI1, FLNC, FLRT2, FLT1, FLT4, FMN2, FN3K, FNBP1L, FNDC10, FNDC3A, FOXB1, FOXC1, FOXD2, FOXE1, FOXH1, FOXJ3, FOXK2, FOXL2, FOXN3, FOXO6, FOXP1, FOXP2, FOXQ1, FPGS, FRG2B, FRMD3, FRMD5, FRRS1L, FRS2, FTCD, FXYD1, FYN, G3BP2, GAB4, GABRD, GABRG3, GAK, GAL3ST3, GALNS, GALNT11, GALNT16, GALNT17, GALNT9, GALP, GAREM2, GAS2L3, GAS7, GASK1A, GATA4, GATA5, GATD1, GBX1, GCDH, GCGR, GCSAML, GDAP1, GDI2, GHR, GJB6, GK5, GLB1L2, GLB1L3, GLCCI1, GLI2, GLIS1, GLRX3, GLS, GMDS, GMPS, GNA12, GNAI1, GNAZ, GNG4, GNG8, GNPTG, GOLGA3, GOLGA4, GOLGA6L2, GOLGA8A, GOLGA8M, GP5, GPALPP1, GPC1, GPC6, GPLD1, GPR107, GPR137B, GPR153, GPRC6A, GPSM1, GPX7, GRAMD1A, GRID1, GRIK1, GRIK3, GRIK5, GRIN1, GRIN2A, GRM7, GRM8, GRTP1, GSC2, GSDMD, GSE1, GSN, GSTP1, GSX1, GTPBP1, GTPBP3, GUCY1A1, GUK1, H2BC12, HACE1, HACL2, HAND1, HAPLN2, HAS1, HBA1, HBM, HCN2, HDAC4, HDAC5, HEATR3, HECA, HECTD3, HERC3, HERC6, HES2, HES3, HHLA2, HIC1, HIGD2B, HIP1, HIPK3, HLA-C, HLTF, HMX1, HMX2, HNRNPA0, HOOK2, HORMAD1, HOXB7, HOXB8, HOXC10, HOXD11, HOXD13, HS3ST3A1, HS6ST1, HSD17B11, HSD17B12, HSD17B8, HSF1, HSF2BP, HSPBP1, HSPE1-MOB4, HTRA2, IAH1, ICA1, ICOSLG, IDUA, IER3, IFT22, IFT25, IFT54, IFT88, IGF2BP2, IGSF22, IGSF9B, IHH, IKBKB, IKZF3, IL17RD, IL27RA, IL2RA, IL3, ILDR2, ILF2, IMMP2L, IMPG2, ING3, INPP5A, INPP5B, INPP5D, INSR, IQANK1, IQCE, IQSEC1, IRX2, IRX5, ITGA4, ITGA6, ITGA9, ITIH5, ITPK1, ITPR2, ITPRIP, JADE1, JAK3, JAKMIP1, JAKMIP3, JAM3, JAZF1, JCAD, JMJD6, JPH1, JPH2, KANK1, KANK4, KAT6A, KAT6B, KATNA1, KCMF1, KCNB1, KCNC1, KCND2, KCNE4, KCNH2, KCNH3, KCNH5, KCNH8, KCNK12, KCNK13, KCNK3, KCNK9, KCNMA1, KCNMB4, KCNV1, KDM2B, KDM4C, KIAA0232, KIF16B, KIF1A, KISS1R, KL, KLF4, KLHL20, KLHL8, KLRG2, KMT5C, KNDC1, KPNA1, KRT86, KRTAP29-1, L3MBTL4, LAMA1, LAMA2, LAMC3, LAMTOR4, LARP4B, LATS2, LBH, LBX1, LCMT1, LCNL1, LCORL, LDB2, LDLRAD4, LFNG, LGALS7B, LGI2, LGR5, LHFPL2, LHPP, LHX2, LHX3, LHX4, LIG1, LILRB1, LIMD2, LIMS2, LIN54, LIN7A, LINGO1, LINGO3, LITAF, LMO1, LMX1B, LONP2, LPCAT1, LPCAT4, LPGAT1, LPXN, LRATD1, LRBA, LRCH1, LRCH3, LRCOL1, LRRC1, LRRC24, LRRC38, LRRC55, LRRC71, LRRC72, LRRC8C, LRRFIP2, LSM7, LSP1, LSS, LTBP3, LTV1, LUC7L, LYPLA1, LYST, LZTS3, MACF1, MAD1L1, MAF, MAFA, MAGEL2, MAGI1, MAN2B1, MAP2K3, MAP2K4, MAP3K10, MAP3K12, MARK2, MAST1, MAST3, MATN1, MATN4, MAU2, MB21D2, MBD1, MBD3L1, MBD5, MBOAT7, MCCC2, MCF2L, MCM5, MCTP1, MCTP2, MCU, MDFI, MDK, MEGF10, MEIS3, MESD, METTL8, MEX3D, MFF, MFHAS1, MFSD11, MFSD12, MGA, MGAT5B, MGST2, MIA2, MIB1, MICAL3, MICALL2, MIXL1, MKRN3, MLC1, MLNR, MMP28, MND1, MNX1, MOB1B, MOK, MORN2, MPPED1, MPRIP, MPST, MRE11, MROH1, MRPL10, MRPL14, MRPS14, MRPS22, MRTFA, MRTFB, MSL2, MSRA, MSX2, MTA3, MTERF4, MTF2, MTG1, MTMR12, MTSS1, MTSS2, MUC4, MVB12B, MX1, MYH14, MYO16, MYO1B, MYO1C, MYO1E, MYO5A, MYO5C, MYO7A, MYO9B, MYOC, MYOF, MYOM1, MYOM2, MYT1L, N4BP3, NAA25, NAALADL2, NALF1, NAPB, NARF, NAT16, NAV1, NCAM1, NCAPG2, NCOA3, NCOR1, NCSTN, NDFIP2, NDN, NDUFA12, NDUFAF1, NDUFAF5, NDUFS4, NDUFS5, NEBL, NECTIN1, NEK7, NELFB, NELL1, NETO2, NEUROD2, NEUROD6, NEUROG2, NEUROG3, NF1, NFATC2, NFIA, NFIC, NFKBIZ, NFS1, NGEF, NGFR, NGLY1, NHLRC2, NINJ2, NIPBL, NISCH, NKAIN4, NKX2-4, NKX2-8, NKX3-2, NLGN1, NLRC5, NLRP5, NME4, NMNAT2, NMT2, NODAL, NOL10, NOP10, NOS1, NOSIP, NPAS1, NPAS4, NPBWR1, NPLOC4, NPPC, NPTX1, NPTX2, NPY1R, NPY5R, NR1H2, NR2E1, NRAS, NRBP2, NRF1, NRG1, NRG3, NRROS, NRXN1, NSL1, NSMCE2, NSRP1, NTN1, NTN4, NTRK2, NTSR1, NUBP2, NUCB1, NUP107, NUP133, NUP205, NVL, NXPH4, OARD1, OAZ3, OCA2, OCEL1, OCIAD2, ODR4, OGA, ONECUT1, ONECUT2, OPA1, OPALIN, OPTN, OR2T12, OR4K14, OR51L1, OSBPL1A, OSBPL2, OSBPL9, OSTF1, OSTN, OTOS, OTUD1, OXER1, P4HB, PAFAH1B1, PALM, PALM2AKAP2, PALS1, PAPPA, PARP10, PARP12, PATJ, PAX1, PAX2, PAX8, PBX1, PCBP3, PCDH17, PCDHB1, PCDHB9, PCIF1, PCMTD2, PCNX3, PCSK2, PCSK6, PCYT1A, PDCD10, PDE10A, PDE4B, PDE4D, PDE4DIP, PDE6C, PDGFB, PDS5A, PDSS2, PDZD2, PDZD7, PEAK1, PEX26, PFDN1, PFKFB3, PGBD5, PGM5, PGR, PHACTR1, PHC3, PHF2, PHF21A, PHF21B, PHLDB2, PHLPP1, PHLPP2, PHRF1, PHTF2, PI4K2A, PIAS1, PIEZO1, PIGX, PIGZ, PIK3CA, PIK3CB, PIP5K1C, PIPOX, PITX1, PJA2, PKN1, PKNOX1, PLA2G10, PLA2G2C, PLA2G4A, PLA2G4E, PLAC8, PLBD1, PLCB1, PLCD1, PLCE1, PLCH2, PLEKHA1, PLEKHA4, PLEKHG3, PLK2, PLK3, PLK5, PLS1, PLXDC2, PLXND1, POC1A, PODXL, POFUT2, POGZ, POLD1, POLE2, POLQ, POLR2D, POLR2F, POM121, POTEG, POTEH, POU2F2, POU3F2, POU4F2, POU5F1, PPARGC1B, PPFIA1, PPIL6, PPM1E, PPP1R15A, PPP1R16A, PPP2R2B, PPP2R2C, PPP2R5C, PPP3CA, PPP3R1, PPP6R2, PRDM12, PRDM6, PREX1, PRIM1, PRKAA2, PRKACG, PRKCE, PRKCI, PRKCQ, PRKDC, PRKG1, PRKN, PRMT8, PRMT9, PROCA1, PRPF18, PRPF6, PRR14L, PRR18, PRR4, PRRC2C, PRRX2, PRSS33, PRSS57, PRTG, PRTN3, PSAT1, PSIP1, PSMD2, PSMD7, PSMG3, PSPC1, PSPH, PTBP1, PTGDR2, PTGER2, PTGES3, PTK2, PTP4A3, PTPRA, PTPRD, PTPRN2, PTPRO, PTPRS, PUF60, PUS10, PUS7, PWWP2B, PXDN, PYCARD, QTGAL, R3HDML, RAB11A, RAB11FIP3, RAB11FIP4, RAB20, RAB27A, RAB40C, RAB4A, RAB6A, RABL6, RAC2, RAD21L1, RAD52, RAI1, RALYL, RANBP10, RAP2A, RAPGEF1, RASGEF1A, RASGRF1, RASIP1, RASL10A, RASL12, RASSF3, RBBP5, RBBP8NL, RBFOX2, RBM20, RBM39, RBM47, RBMS1, RCN1, RCOR3, RDX, RECQL5, RELB, RELN, REXO1, RFC1, RFLNA, RFX1, RGCC, RGPD8, RGS19, RGS22, RGS3, RGS7BP, RGS9, RHOF, RIC1, RIMBP2, RIMS1, RIOK1, RNF111, RNF13, RNF130, RNF138, RNF19B, RNF4, RNF8, RNPEPL1, ROBO2, ROBO3, ROR1, RORA, RPF1, RPGRIP1L, RPH3AL, RPL13, RPL26, RPL28, RPL29, RPL4, RPN2, RPP14, RPP40, RPS19, RPS24, RREB1, RRP8, RSBN1L, RSPH6A, RSPO3, RTCB, RTF2, RTN4R, RTTN, RUBCN, RXRA, RYR1, RYR2, S100A10, S100Z, SALL1, SANBR, SAR1B, SBK3, SBNO2, SCAF11, SCAND3, SCARF2, SCD5, SCN8A, SCNN1A, SCRIB, SCRT1, SCUBE1, SDC3, SDHB, SDHC, SDK1, SDK2, SDS, SEC31A, SEL1L2, SEMA4C, SEMA6B, SENP5, SEPHS1, SEPTIN10, SEPTIN5, SERBP1, SERINC5, SEZ6L, SF1, SFMBT2, SFPQ, SFRP1, SFT2D2, SFTPA1, SFTPA2, SFXN1, SGK1, SH3PXD2A, SH3RF1, SH3TC2, SH3YL1, SHROOM1, SIGLEC1, SIGLEC9, SIK3, SIM1, SIRAL2, SIRPA, SIRT3, SIX1, SIX2, SKAP1, SKI, SKOR1, SLC10A1, SLC12A5, SLC12A6, SLC12A8, SLC15A4, SLC16A10, SLC16A6, SLC18A2, SLC18A3, SLC19A1, SLC20A2, SLC22A11, SLC22A23, SLC25A17, SLC25A29, SLC25A33, SLC25A42, SLC2A1, SLC2A10, SLC30A2, SLC30A3, SLC30A9, SLC32A1, SLC35B4, SLC35D1, SLC35F4, SLC35F5, SLC36A3, SLC37A1, SLC37A3, SLC39A14, SLC39A4, SLC39A9, SLC41A2, SLC41A3, SLC44A1, SLC45A4, SLC48A1, SLC49A3, SLC51A, SLC52A3, SLC6A9, SLC7A10, SLC7A5, SLC8A1, SLC8A2, SLC8B1, SLC9D1, SLCO3A1, SLCO4A1, SLCO4C1, SLCO6A1, SLIT3, SLITRK1, SLX9, SMARCA2, SMC5, SMCHD1, SMIM43, SMPD3, SMURF1, SMYD5, SNAP91, SNRNP27, SNTB1, SNTG2, SNX29, SNX30, SNX8, SNX9, SOCS3, SORBS3, SOX17, SOX30, SOX6, SP9, SPACA7, SPAG4, SPAG6, SPATA16, SPATA31F1, SPATC1L, SPEG, SPIRE2, SPOCK1, SPOUT1, SPPL2B, SPRN, SPRY1, SPRY2, SPSB1, SPTAN1, SREBF2, SRPK2, SRRM4, SRSF6, SSBP4, SSC5D, SSR2, ST3GAL1, ST8SIA2, ST8SIA4, STAG1, STARD13, STAT5A, STAT5B, STC1, STK10, STK3, STK32C, STK39, STMN2, STOX2, STPG3, STX17, STX2, STX3, SULF1, SUMF1, SUMO2, SUN1, SUPT3H, SURF2, SV2A, SV2B, SYNE1, SYNGR1, SYPL2, SYT10, SYT3, SYTL2, TACC3, TACR1, TAF3, TAFA2, TANC1, TANGO6, TBC1D22A, TBCB, TBCC, TBCD, TBL1XR1, TBR1, TBX1, TBX4, TBXT, TCEA2, TCEA3, TCERG1L, TCF25, TCF3, TCF4, TCF7L2, TDRD10, TDRD3, TDRKH, TDRP, TEAD1, TEF, TEFM, TEKT2, TENM3, TERF2IP, TERT, TESK2, TET2, TEX14, TEX2, TEX29, TFAP2A, TFAP2B, TFAP2C, TFAP2D, TFDP1, TFDP2, TFF1, TFF2, TGFBR3L, TGM2, THAP1, THBS4, THSD7B, TIAM2, TIGD7, TIMM9, TINCR, TJP1, TJP3, TK2, TLDC2, TLE5, TM6SF1, TM6SF2, TMC2, TMCC3, TMCO4, TMEM116, TMEM131, TMEM131L, TMEM132C, TMEM132D, TMEM145, TMEM150C, TMEM158, TMEM165, TMEM170B, TMEM209, TMEM212, TMEM219, TMEM240, TMEM259, TMEM270, TMEM39A, TMEM51, TMEM59, TMEM86A, TMEM94, TMEM98, TMPRSS5, TNFRSF21, TNFRSF25, TNIK, TNKS, TNRC18, TOB1, TOGARAM2, TONSL, TOP1, TOP1MT, TOPAZ1, TOX3, TP53I11, TPCN2, TPGS1, TPM1, TPO, TPRG1, TPTE, TPX2, TRABD, TRAF4, TRAM1L1, TRAP1, TRAPPC10, TRAPPC8, TRARG1, TRIB3, TRIM46, TRIM6, TRIM65, TRIM68, TRIP12, TRIP13, TRPM2, TRPM3, TSC2, TSC22D4, TSFM, TSKU, TSLIG1, TSPAN10, TSPAN18, TSPAN9, TSPEAR, TSPYL5, TSR1, TTC13, TTC23, TTC39B, TTC9B, TTLL7, TUB, TUBA1C, TUBB3, TUBGCP3, TUBGCP5, TULP1, TUNAR, TVP23C, TXNL4A, TYW1B, UBAC2, UBE2G2, UBE2H, UBE2J1, UBE2J2, UBE2S, UBOX5, UBP1, UBQLN4, UBXN7, UCK1, UFM1, UGCG, UGGT1, ULBP1, ULBP3, ULK1, ULK4, UMODL1, UNC45A, UNC5A, UNC79, UPF2, URGCP-MRPS24, URI1, USP10, USP29, USP44, USP48, USP5, USP8, UTS2R, VAX1, VGF, VGLL2, VHL, VIPR2, VMP1, VPS13C, VPS26B, VPS41, VPS53, VSNL1, VTI1A, VWA5B1, VWC2, WAPL, WARS1, WASF1, WASHC4, WDFY2, WDFY3, WDPCP, WDR17, WDR25, WDR27, WDR70, WDR90, WFIKKN1, WNK2, WNT1, WNT3, WNT3A, WSCD2, XKR4, XPNPEP3, XPO7, XRCC5, XRCC6, XXYLT1, YAP1, YES1, YTHDF2, YWHAQ, YY1, ZBTB16, ZBTB2, ZBTB7B, ZBTB7C, ZC3H12C, ZC3H18, ZC3H8, ZCCHC14, ZCCHC24, ZDHHC1, ZDHHC19, ZFP42, ZFP69, ZG16, ZIC5, ZKSCAN5, ZKSCAN7, ZMIZ2, ZNF107, ZNF124, ZNF135, ZNF141, ZNF18, ZNF257, ZNF260, ZNF264, ZNF280B, ZNF311, ZNF322, ZNF324, ZNF343, ZNF350, ZNF362, ZNF407, ZNF423, ZNF469, ZNF486, ZNF503, ZNF512B, ZNF532, ZNF556, ZNF558, ZNF578, ZNF580, ZNF586, ZNF628, ZNF638, ZNF644, ZNF658, ZNF668, ZNF670, ZNF677, ZNF682, ZNF704, ZNF721, ZNF736, ZNF740, ZNF75A, ZNF775, ZNF787, ZNF844, ZNF85, ZNF875, ZNRF1, ZNRF2, ZNRF3, ZSWIM5, ZWILCH, ZYG11B, ZZEF1
Column: 41598_2023_48517_MOESM2_ESM.xlsx-Sheet_1-Unnamed_5
Caption: site. To identify mQTLs we used a p-value threshold of 5e−15 (0.05/1,583,717 CpGs × 6,056,**2**)  Supplementary Table 2

Paper: PMC10693549
